Paper: PMC9376234
Gene lists read by software from the paper's tables and supplementary files (Rummagene). Names were converted to human gene symbols, whatever the organism studied; row order is not kept.

Column: Table_1.xlsx-Sheet1-GeneCards_Symbol
Caption: Click here for additional data file
Genes (15): ATP7A, CDKN2A, DBT, DLAT, DLD, DLST, FDX1, GCSH, GLS, LIAS, LIPT1, MTF1, PDHA1, PDHB, SLC31A1
